Paper: PMC9993476
Gene lists read by software from the paper's tables and supplementary files (Rummagene). Names were converted to human gene symbols, whatever the organism studied; row order is not kept.

Column: GGN2-3-2200015.nxml--Pioneer_TFs
Caption: Many of the aforementioned TFs used for cellular conversions including MYOD, NEUROD**1**  Examples of cellular conversion TFs with pioneering capacityASCL1 (MASH1)ASCL1 (MASH1) and FOXA2ASCL1 (MASH1) and SOX2CEBPA and PU.1CEBPBEBF1FOXA1 (HNF3A)FOXA1FOXA3FOXA3 and GATA4GATA2GATA4GATA4 and ISL1HNF4A and FOXA1, FOXA2 or FOXA3KLF4MYODNEUROD1NEUROG2OCT4OCT4, SOX2, and KLF4OLIG2PAX6PAX7PBX1 and MYODPBX1 and FOXA1PU.1/SPI1SOX2
Genes (15): EBF1 KLF4 GATA4 OLIG2 NEUROD1 POU5F1 SOX2 CEBPB GATA2 FOXA1 NEUROG2 FOXA3 PAX6 PAX7 MYOD1
